Paper: PMC9007647
Gene lists read by software from the paper's tables and supplementary files (Rummagene). Names were converted to human gene symbols, whatever the organism studied; row order is not kept.

Column: JO2022-5426887.nxml--Gene
Caption: lymphocyte-specific protein tyrosine kinase (LCK), proline-serine-threonine phosphatase interacting protein 1 (PSTPIP1) stood the test (**Table 1**)  Multivariate Cox model of the prognostic molecular biomarkers by adjusting for age, gender, and disease stageHR∗ACAP1ARHGAP30CD247LAX1LCKPSTPIP1
Genes (7): LAX1, CD247, PSTPIP1, ACAP1, HR, ARHGAP30, LCK
